Paper: PMC11476750
Gene lists read by software from the paper's tables and supplementary files (Rummagene). Names were converted to human gene symbols, whatever the organism studied; row order is not kept.

Column: jcm-13-05735.nxml-Table_1-Diagnosis
Genes (5): RIT1, LZTR1, KRAS, PTPN11, BRAF
